Paper: PMC10034465
Gene lists read by software from the paper's tables and supplementary files (Rummagene). Names were converted to human gene symbols, whatever the organism studied; row order is not kept.

Column: mmc4.xlsx-Sheet1-Genes_analyzed
Caption: similar between the primary and metastatic breast cancer cohorts, differing by less than 10% (**Table S3**)  Table 3. Real-world overall survival information and candidate genes, related to Figure 5
Genes (26): ASCC3, CEP85L, CFAP221, DBI, DCBLD1, EPB41L5, FAM162B, FAM184A, GLI2, GPRC6A, LILRB4, MAN1A1, MARCO, MCM9, NIFK, NUS1, PTPN4, RBM41, RFX6, ROS1, SCTR, STEAP3, TMEM177, TMEM185B, TSC22D3, VGLL2
